Paper: PMC12128871
Gene lists read by software from the paper's tables and supplementary files (Rummagene). Names were converted to human gene symbols, whatever the organism studied; row order is not kept.

Column: 679.nxml-Table_1-Protein
Genes (14): STAG1, HDAC8, CDCA5, ESCO1, RAD21, CTCF, PDS5B, ESCO2, MAU2, STAG2, SMC3, WAPL, PDS5A, NIPBL
